Source: Rummagene, which extracts columns of genes from supplementary tables. Genes are given as human symbols even where the study used another organism, and not in the table's order.

Genes (330): TOR1A, SERBP1, MYL11, RPS28, DCN, HNRNPAB, DYNLL1, ZPR1, ENO1, TAF4, ZNF559, MARK4, GDI2, MYH1, PCMT1, RANBP6, ZNF592, RAN, ECHS1, SREK1, HSP90AB1, MATN2, PSMB8, KHSRP, GLUD1, RACK1, ALDOB, YWHAE, MYL3, HSP90AA1, NDEL1, XPO1, MYH4, NEB, CACNA1A, ALPK2, ISYNA1, FSHB, KPNB1, SAMD9L, CS, PSMD7, TRIM29, HSP90B1, MYH7, CWC15, ATF1, H2BC18, ALDOC, SNRPD3, MYL10, RPS19, MTA1, HNRNPH2, COL5A2, CD163L1, ZNF777, CFAP47, MYH8, RPL31, GSTP1, ACACA, COL4A4, PPP2CB, CNTNAP4, PABPC1, FGB, ANP32E, SLC25A13, TPI1, FHDC1, TBC1D17, H2AC19, MYH7B, H4C2, PTK6, FLNB, MYO9A, SULT1A4, OR2AT4, FGG, PDIA6, USP3, NEK11, TINAG, CCDC88C, CAPN1, HNRNPL, CROCC, COL12A1, ACTC1, OBSCN, FASTKD5, ACTN4, ZDHHC21, MSANTD4, E4F1, ABRACL, FAM53A, MYH14, ATP5F1A, EEF1A2, ANXA4, SCN3B, PNPLA5, MATN4, TARDBP, IRS4, H2BC21, HNRNPH3, MIA3, MYH13, RBMY1A1, SRSF1, TNN, TMEM255A, ALDH6A1, SRL, SLC18A1, NBPF20, PLEKHM2, ANXA2, SWT1, MME, ABTB1, DES, PCLO, CACNA2D3, WDR41, SRSF3, TTN, TRAF1, RPL30, ACTG1, RPLP0, BIRC6, HACE1, DNAH3, P4HB, PVALB, TPM2, SOX6, RPS20, ABCB10, NPC2, BHMT, DHRS4, RHAG, RPL4, COL1A1, ATP5F1B, HCAR3, ST3GAL5, AOX1, MYO1C, HNRNPU, KRT19, HNRNPF, MYH3, PSMC4, TRIM33, EIF4B, LTBP4, CCT2, PLS3, EPPK1, RPL23, GAPDH, PGAM4, HSPB3, DYNC1LI2, CTNNA1, COL2A1, SYNE2, TYK2, OLA1, COL13A1, CLTCL1, MVP, POSTN, PDLIM1, LIN28A, RPL22, INVS, PXDN, LSM4, C11orf42, DSP, RPSA, ITSN2, SLC25A4, ALDOA, MYO1E, SGMS1, MYH9, VDAC1, H3C7, FBL, AK2, PPP1CC, YWHAZ, MICB, PAPPA2, SSR1, VPS26C, VCP, PGM1, YWHAQ, MYH2, SART1, RPL12, TNNC2, NUP37, ANXA6, PPP2R3A, HNRNPK, DAGLB, TMPRSS9, ACTN3, TMEM248, PYGM, TLR6, HR, AHNAK, UBB, ETF1, PRDX1, FUS, OR4D10, PSMD2, DDX46, NME1, FBN1, TARS3, MYL5, IL7R, H3C1, ATP11A, H2AZ2, CFAP210, SND1, MNT, DNMBP, PDIA3, CAMK2D, MATR3, AKT1S1, SORBS1, PGK2, FKBP10, WDR36, MYL1, EZR, SYTL2, SCARF2, RMC1, CPNE3, MACROH2A2, B3GNT5, ASPH, RPS7, PPIA, MYBPC3, UBA1, ANXA1, EVI5, HBE1, ZNF326, RPL15, MYO5A, HSPA8, ATP2A3, PMFBP1, TRAPPC14, DDX10, ANGEL2, SLC25A24, EEF2, SNU13, NPHS2, CDH5, MYL2, EXOC7, ARL1, ENO3, RPS8, TUBA4B, SYDE2, PDCD6IP, CCDC47, NEUROD2, ACTBL2, CA3, ACTN1, ZNF644, EHD4, EIF4A1, NET1, TBCK, KRT12, OAS2, NR2C2, FUBP1, RAB6B, APC, DIXDC1, ATP2A2, TUBB4B, EPHA7, GOLGA1, ACTB, NAV1, CASQ1, OR7E24, FN1, RPL7L1, CYP2F1, AHCTF1, KPNA2, MAST3, MYOF, KDM3B, SRRM1, NFATC4, H2AX, PALM2AKAP2, TPM3, SNRPE, HSPA1L, NOS1
Column: 1741-7007-7-83-S1.XLS-TableS2-Gene_Name
Caption: A total of **1**  Additional file 1Statistically significant priority 1 and 2 proteins. Each peptide is listed with its priority number, accession number, gene name, protein name, peptide sequence and maximum fold change (MFC). Proteins identified by axolotl ESTdb are in bold  Click here for file

Genes (40): NET1, SYNE2, MYO9A, TINAG, SORBS1, CCDC88C, DDX46, NR2C2, HCAR3, DAGLB, OR2AT4, CYP2F1, ATP11A, RPS20, PMFBP1, SLC25A24, WNT8A, IRS4, TMPRSS9, NOS1, FHDC1, NAV1, ISYNA1, MNT, PVALB, INVS, ALPK2, CWC15, EVI5, RPL7L1, KDM3B, MYL3, MYL5, ITSN2, DHRS4, ST3GAL5, COL13A1, ZNF777, FGB, FGG
Column: 1741-7007-7-83.nxml--Protein
Caption: Figure **2**  Highly regulated proteinsCCDC88CGPR109BINVSIRS4ISYNA1ITSN2NET1NOS1OR2AT4WNT8AATP11AHAKPVALBSLC25A24CWC15DDX46JMJD1BMNTNR2C2RPL7L1RPS20ZNF777FHDC1MYL3MYL5MYO1eMYO9ANAV1PMFBP1SORBS1ST3GAL5SYNE2TM7TNNT3ACOL13A1FGBFGGTINAGDAGLBDHRS4CYP2F1TMPRSS9EVI5

Genes (277): NDEL1, DNMBP, SCARF2, OAS2, PDIA3, SNRPD3, ENO3, FASTKD5, SGMS1, TNN, MTA1, DYNLL1, ATP5F1B, POSTN, HACE1, ZNF777, ALDOA, HCAR3, TPM2, RPL22, MYH2, PABPC1, AK2, OR4D10, SORBS1, DES, DAGLB, WDR36, TNNC2, CWC15, RPL15, PMFBP1, RPL7L1, ZNF326, E4F1, PDIA6, RAB6B, FHDC1, CROCC, MYO1E, AOX1, EXOC7, MARK4, MYOF, OLA1, ASPH, OR2AT4, SLC25A13, ATP2A3, EEF1A2, CAMK2D, ACTC1, PPIA, MYH7B, MATR3, IL7R, H2AC19, ALDH6A1, UBA1, MYL11, MYL3, PSMC4, SOX6, TOR1A, P4HB, ATF1, ITSN2, SND1, ALDOB, PALM2AKAP2, HSP90AA1, MATN4, SSR1, TPM3, MNT, CACNA1A, NEK11, MYO9A, TAF4, NFATC4, CASQ1, ANXA6, TTN, TRIM29, SYNE2, TPI1, RPS20, EEF2, KRT12, PLS3, MYH1, SRSF1, TBC1D17, CA3, MYL5, EPPK1, COL2A1, LSM4, HNRNPU, B3GNT5, YWHAZ, OBSCN, SULT1A4, SRSF3, EVI5, MAST3, RPL12, INVS, ANXA2, CS, SRL, MYO5A, VDAC1, IRS4, ISYNA1, FBL, FGG, ACTN1, YWHAE, NEUROD2, NAV1, CCT2, H3C1, SLC25A4, ST3GAL5, FUS, FN1, NR2C2, DSP, PGK2, TUBB4B, BIRC6, HR, GOLGA1, CACNA2D3, HNRNPF, CNTNAP4, SERBP1, H3C7, TLR6, MYH13, AHCTF1, FSHB, DDX46, MYH9, DDX10, TINAG, ATP11A, ANXA4, CDH5, USP3, SYDE2, GLUD1, EIF4B, EPHA7, FLNB, NEB, EIF4A1, LTBP4, ABTB1, H2BC21, DHRS4, MACROH2A2, COL13A1, KDM3B, EZR, MYH4, HSP90B1, COL1A1, ACTN3, PCMT1, KRT19, RBMY1A1, GSTP1, RPL31, HNRNPAB, ZNF559, TRIM33, HSPB3, TARS3, RACK1, PCLO, PPP2CB, PSMB8, MME, NET1, HNRNPH2, FGB, TUBA4B, DCN, NOS1, MVP, NPC2, MYL10, RPS19, ACTBL2, MYBPC3, H2AX, KHSRP, PNPLA5, H4C2, BHMT, APC, MYH7, RPL4, ALDOC, PVALB, RPL23, SNRPE, PSMD7, ALPK2, EHD4, ETF1, FBN1, PYGM, TRAF1, ECHS1, DIXDC1, KPNA2, SART1, ZNF644, ARL1, SREK1, ZPR1, GDI2, TBCK, VPS26C, COL12A1, PSMD2, CYP2F1, PRDX1, RPLP0, ABCB10, ENO1, CCDC88C, H2BC18, CPNE3, PXDN, SLC25A24, MYL1, ACACA, DYNC1LI2, ANXA1, PTK6, RPS28, ACTN4, TYK2, RAN, RPL30, PAPPA2, MATN2, ACTG1, DNAH3, PGAM4, FKBP10, MICB, LIN28A, NME1, FUBP1, HNRNPL, SRRM1, PGM1, CLTCL1, TMPRSS9, MYH3, PPP1CC, PDCD6IP, TARDBP, MYO1C, AKT1S1, PDLIM1, COL4A4, SNU13, ZNF592, COL5A2, HNRNPH3, MYL2
Column: 1741-7007-7-83-S2.XLS-TableS1-Gene_Name
Caption: A total of 1,6**2**  Additional file 2Fold changes of 309 priority 1 and 2 proteins at 1, 4 and 7 days post amputation (dpa) relative to control for all categories of biological process. Minus indicates negative fold change; otherwise the fold change is positive. NC = no change  Click here for file

Paper: PMC2794268
